Paper: PMC12397481
Gene lists read by software from the paper's tables and supplementary files (Rummagene). Names were converted to human gene symbols, whatever the organism studied; row order is not kept.

Column: 11357_2025_1672_MOESM3_ESM.xlsx-Figure3E_Genes-Unnamed_0
Genes (1099): ABAT, ABCD3, ABCD4, ABCF1, ABHD14B, ABHD4, ABL1, ACAD11, ACADM, ACADVL, ACAT1, ACKR3, ACLY, ACO1, ACO2, ACOT2, ACOT8, ACOX1, ACSF2, ACSL3, ACSS1, ACSS2, ACTN1, ACTR3B, ADARB1, ADD3, ADH5, ADI1, ADO, ADSS2, AEBP1, AEN, AGAP6, AGPAT2, AGPAT3, AHI1, AHNAK, AIFM1, AK3, AKAP1, AKAP17A, AKR1C3, AKT1S1, ALDH2, ALDH6A1, ALDH7A1, ALDH9A1, ALDOC, ALG13, ALPK1, AMD1, AMIGO1, AMMECR1L, AMT, ANKRD37, ANTXR1, ANXA6, AP1S1, APC, APEH, APEX2, APOBEC3C, APOD, APOOL, AQP1, ARAF, ARHGAP17, ARHGAP19, ARHGAP35, ARHGAP45, ARHGDIB, ARHGEF40, ARHGEF6, ARHGEF7, ARID1A, ARIH2, ARK2N, ARL4C, ARLN, ARPC1A, ARRB1, ARRDC3, ASB13, ASB6, ASB8, ASCC2, ASH2L, ATF3, ATF4, ATP5F1A, ATP5F1B, ATP6V0B, ATP6V0E1, ATP6V1D, ATP6V1H, ATPAF1, ATXN1L, ATXN2, ATXN7L3, AXIN1, B2M, B4GALT3, B4GAT1, BASP1, BAX, BBC3, BCAT2, BCKDHB, BCL2L2, BCL7B, BECN1, BEX4, BGN, BHLHE40, BHLHE41, BLOC1S1, BLTP2, BMP4, BNIP3, BOLA1, BRCC3, BRMS1, BST2, BTAF1, BTD, BTG1, BTN2A2, BTN3A1, BTN3A3, C12orf57, C14orf119, C14orf132, C1orf56, C3, C3orf62, C6orf47, C8orf82, CACFD1, CAMKK2, CAP2, CAPN15, CAPZA2, CARD19, CAT, CBFB, CBLL1, CBX4, CC2D1B, CCDC9, CCDC91, CCDC9B, CCN1, CCNDBP1, CCNI, CCNL1, CCNY, CCS, CD55, CDK10, CDK3, CDK5, CDK5RAP3, CDK9, CDKN1B, CDKN2D, CDV3, CEBPB, CEBPZ, CFH, CHAMP1, CHCHD1, CHD4, CHERP, CHIC2, CHMP3, CHMP7, CHP1, CHRAC1, CHRD, CHSY1, CHTF8, CHURC1, CIAO3, CLEC2B, CLIP3, CLK3, CLOCK, CLPTM1, CLSTN1, CLSTN3, CMPK1, CNOT11, CNP, CNPPD1, COA6, COA8, COG7, COL16A1, COL18A1, COL1A1, COMMD10, COMMD5, COX10, CPT2, CRAT, CRK, CRKL, CRTC2, CSDE1, CSF1, CSK, CSNK1E, CSNK1G2, CSTF1, CTF1, CTNNAL1, CTSK, CUL4A, CXCL12, CXCR4, CXorf38, CYB561D1, CYCS, CYP51A1, CYRIB, D2HGDH, DAG1, DBP, DBR1, DCAF11, DCAF7, DCHS1, DCTN2, DCXR, DDA1, DDIT3, DDIT4, DDX39B, DDX51, DDX56, DECR2, DENND6A, DHRS3, DHRS7B, DHTKD1, DHX32, DHX34, DHX35, DIP2A, DIPK1A, DLG5, DLL1, DNAAF5, DNAJB1, DNAJC30, DOCK6, DOK4, DOLK, DONSON, DPF2, DPH3, DPP7, DTNBP1, DUSP3, DUSP8, DVL2, DXO, DYNLL2, ECH1, ECHS1, EDC3, EEF2, EFEMP1, EFHD2, EFS, EHD2, EIF1AD, EIF4A3, EIF4E2, EIF4EBP1, EIF5, ELF4, ELOF1, ELOVL1, EMC10, EMC6, EML2, EML3, EMP3, ENG, ENGASE, ENPP2, ENTPD6, EOLA2, EPOR, ERF, ERGIC1, ERLIN2, ERP29, ESRRA, ETFA, ETV5, EXOSC4, EXTL3, F2R, FADD, FAH, FAHD1, FAM168B, FAM219A, FAM234A, FAM50A, FAM89B, FAR1, FAS, FASTKD5, FAT1, FBF1, FBRS, FBRSL1, FBXL5, FBXO46, FBXO9, FBXW4, FBXW7, FCSK, FDFT1, FDX1, FECH, FEM1C, FH, FITM2, FIZ1, FKBP10, FKBP8, FLNA, FLT1, FLYWCH1, FMNL3, FMOD, FNBP4, FOXN3, FOXP4, FRMD8, FSCN1, FST, FXYD5, FYN, G6PD, GABARAPL1, GADD45A, GALNT2, GAS2L1, GATA2, GATAD2B, GATB, GATD1, GBA1, GBP1, GBP2, GBP4, GCAT, GCC1, GCDH, GCLC, GDE1, GDF15, GDPD5, GEM, GFM1, GFOD2, GHDC, GLRX5, GLTP, GLUD1, GMEB2, GMPPA, GNA13, GNPTG, GNS, GOLGA7, GON7, GORASP1, GOSR1, GOT1, GOT2, GPATCH3, GPD1L, GPHN, GRB2, GRPEL1, GSN, GSPT1, GSTM2, GTF2E1, GTF2H5, GTF2I, GTPBP2, GUCD1, GUK1, GYS1, H1-0, H1-2, H2AX, H2BC21, HACD2, HACL2, HADH, HADHB, HAPLN3, HAPSTR1, HCFC1, HDAC4, HEBP1, HERC2, HEXD, HIBADH, HIP1R, HIVEP2, HLA-A, HLA-B, HLA-C, HLA-DMA, HLA-DPA1, HLA-DPB1, HLA-DRB1, HLA-E, HMBOX1, HMGCL, HNRNPDL, HNRNPUL1, HPS6, HSBP1L1, HSD17B7, HSF1, HSPA1B, HTATIP2, HYCC2, IARS2, IDI1, IER2, IER5, IER5L, IFFO1, IFFO2, IFI27L2, IFRD1, IFT43, IGF2R, IGIP, IL15RA, ILRUN, IMMT, IMPA1, INPP5A, INPP5B, INPP5D, IP6K1, IRF1, IRF2BP2, IRF7, IRS1, ISOC1, ITGA7, ITPK1, ITPKB, IVNS1ABP, JAG1, JAM3, JPT2, JUN, JUP, KAT2A, KAT5, KATNBL1, KBTBD4, KCTD18, KCTD20, KDM1A, KEAP1, KHDC4, KIAA0319L, KIAA0930, KIAA2013, KLF13, KLF6, KLHDC3, KLHDC4, KLHDC8B, KLHL21, KPNA2, KXD1, LANCL2, LAPTM4B, LARP6, LAS1L, LAT, LENG8, LGR4, LHFPL6, LIG1, LIG4, LIMK1, LMF2, LONP2, LPCAT1, LRCH4, LRIG1, LRP1, LRRC8A, LSS, LTBP3, LUM, LY6E, LYPLA1, LYPLA2, LYSMD2, MACROH2A2, MAD2L1BP, MAF1, MAFF, MAGEF1, MAN1A1, MAN2C1, MAP3K11, MAP4, MAX, MCCC1, MCM4, MCM5, MDH1, MDM4, ME3, MED11, MED15, MED16, MED18, MED19, MED21, MED22, MFAP1, MFN2, MFSD12, MFSD6, MGAT4B, MGAT5, MID1IP1, MIEN1, MIIP, MIMS2, MKNK2, MKS1, MLEC, MLLT6, MLST8, MMUT, MNAT1, MOB3A, MOB3C, MOCS1, MON1B, MORN4, MOV10, MRM3, MROH1, MROH7, MRPL19, MRPL36, MRPL37, MRPL41, MRPL44, MRPL46, MRPS11, MRPS18A, MRPS18B, MRPS23, MRPS33, MSRB1, MTCP1, MTMR12, MTMR3, MTR, MTRES1, MTX2, MUL1, MX1, MXD1, MXRA8, MYD88, MYH11, MYO19, NAA60, NAB2, NACC1, NAT9, NBAS, NCAPD2, NCBP2AS2, NCOA5, NCOA7, NCSTN, NDST1, NDUFAF1, NDUFB5, NDUFC2, NECTIN2, NEO1, NFKB2, NFKBIE, NFKBIZ, NIBAN1, NIP7, NLRP1, NLRX1, NOLC1, NOP53, NOTCH2, NPEPL1, NPLOC4, NPRL3, NR1D1, NR4A2, NSD1, NSDHL, NT5C, NT5DC2, NUDT19, NUP214, OAT, OAZ2, OGDH, OGFOD3, OGFR, OLFM1, OPA3, ORAI3, ORMDL3, OSTF1, OXCT1, P3H3, P4HA1, PAK1, PAK4, PALD1, PAMR1, PAN2, PANK3, PAPSS1, PAQR7, PARP1, PARP12, PARP2, PAXX, PBX1, PCBP1, PCCA, PCYOX1, PCYT1A, PDE7A, PDE8A, PDGFA, PDHA1, PDHB, PDHX, PDK2, PDLIM1, PDZD8, PEA15, PEBP1, PEDS1, PELO, PELP1, PER1, PEX10, PEX11A, PEX13, PFKM, PGD, PGGHG, PGLS, PGM3, PGPEP1, PHB1, PHF23, PHF8, PHKB, PHLDA3, PIGQ, PINK1, PIP4K2C, PJA1, PLAAT4, PLAUR, PLEKHA1, PLEKHB2, PLIN4, PLK2, PLK3, PLOD1, PLPP3, PLPP6, PLPPR2, PLXNA3, PLXNB2, PML, PNMA1, PNRC2, POFUT4, POLM, POP4, PPFIBP2, PPM1M, PPP1CA, PPP1R11, PPP1R13L, PPP1R15A, PPP1R15B, PPP1R35, PPP1R3B, PPP1R3E, PPP1R9B, PPP2R3B, PRKD2, PRKX, PRRX1, PSEN1, PSKH1, PSMA4, PSMB8, PSMB9, PSMC1, PSMD4, PTGR1, PTP4A1, PTP4A3, PTPRF, PTRH2, PURB, PXMP2, PYCARD, QPRT, QTRT1, RAB10, RAB11FIP3, RAB5IF, RAB8B, RABEP2, RAD52, RALA, RAMP1, RANBP6, RAP1GDS1, RAPGEF1, RARRES2, RASA3, RASSF1, RASSF3, RASSF7, RBM15B, RBM18, RBM19, RBM25, RBM28, RBM33, RCC1L, RCN3, RDX, REPIN1, RERE, RETREG2, RETREG3, RETSAT, RFK, RFTN1, RGS12, RGS16, RHBDF1, RIC8A, RIPOR3, RLF, RMDN1, RMND5A, RNF114, RNF123, RNF139, RNF149, RNF167, RNF19B, RNF20, RNF26, RNF40, RNPEP, RNPEPL1, RPL13, RPL18, RPL28, RPL34, RPL35, RPP25L, RPS15, RPS19, RPS27A, RPS27L, RPS6, RPUSD1, RPUSD2, RRAGA, RRAGB, RSL1D1, RTCB, RTN2, RUNDC1, RWDD2B, RXRA, SAC3D1, SAFB2, SAP30, SAR1B, SARS2, SCAMP4, SCOC, SCYL2, SDCCAG8, SDHC, SDHD, SDR39U1, SEC14L1, SEC31B, SENP6, SEPTIN5, SEPTIN8, SEPTIN9, SERBP1, SERPINA3, SERPINB9, SERTAD3, SETD7, SFSWAP, SFXN3, SGF29, SGK1, SGPL1, SGSM2, SGSM3, SH3BP2, SH3KBP1, SH3PXD2B, SIAE, SKAP2, SLC12A7, SLC12A9, SLC20A1, SLC25A1, SLC25A10, SLC25A20, SLC25A23, SLC25A29, SLC25A30, SLC25A36, SLC25A37, SLC26A6, SLC27A1, SLC27A3, SLC2A3, SLC37A4, SLC38A1, SLC3A2, SLC43A1, SLC43A3, SLC44A2, SLC49A4, SLC66A2, SLC7A1, SLC7A5, SMAD1, SMAP1, SMO, SMOX, SNAP47, SNED1, SNRNP27, SNRNP35, SNRPA, SNRPN, SNX11, SNX15, SNX24, SORBS1, SORT1, SP140L, SP2, SPATA20, SPG7, SPHK2, SPRING1, SPRY1, SRCAP, SREBF2, SRF, SRRM1, SRSF1, SRSF2, SRXN1, SS18L1, SSH3, SSNA1, SSU72, STARD7, STIM1, STK16, STK26, STK35, STX5, SUCLA2, SUCLG1, SULF2, SUN2, TACO1, TAF13, TAF1D, TAF6L, TAF8, TAFAZZIN, TAGLN2, TALDO1, TANGO2, TBC1D1, TBC1D13, TBC1D14, TBC1D2, TBC1D22A, TBC1D22B, TBCC, TBL1X, TCF3, TCF4, TCIM, TEAD1, TECPR2, TECR, TEN1, TES, TEX261, TFAP4, TFIP11, TFPI, TGFB1, THBS2, THTPA, THUMPD2, TIMM29, TJP1, TLE1, TLE3, TLR4, TM9SF1, TMBIM6, TMED1, TMEM120A, TMEM138, TMEM150A, TMEM175, TMEM176A, TMEM176B, TMEM203, TMEM222, TMEM243, TMEM250, TMEM259, TMEM268, TMEM45A, TMEM63A, TMEM70, TMEM94, TNFAIP3, TNFRSF10B, TNS1, TOE1, TOP1, TOR2A, TPST1, TRAPPC1, TRAPPC2, TRAPPC4, TREX1, TRIM13, TRIM21, TRIM26, TRIM27, TRIM8, TRIP6, TRMT1, TRMT2B, TRMT61B, TSEN34, TSPAN4, TSPYL1, TSPYL2, TSPYL4, TSR3, TTC14, TTC3, TTC38, TTC7A, TUB, TUBA4A, TUBE1, TULP3, TWNK, UBA6, UBALD2, UBB, UBE2B, UBE2G1, UBE2J2, UBE2L3, UBE2L6, UBE2V1, UBE4B, UBL7, UBTD1, UCK1, UCKL1, UNC119B, UNK, UQCC4, UQCRC2, USP16, USP36, USP5, UTP3, VAPA, VCAN, VCL, VDAC3, VEGFA, VEGFC, VIM, VOPP1, VPS18, VPS9D1, VSTM4, VWA8, WARS2, WASF2, WDR41, WFS1, WHAMM, WIZ, WSB1, WSB2, WWP1, WWTR1, XPA, XRCC3, YIPF3, YJU2, YPEL5, ZBED1, ZBTB2, ZBTB22, ZBTB43, ZBTB45, ZBTB7B, ZC3H4, ZC3HAV1, ZC3HC1, ZCCHC3, ZDHHC1, ZDHHC3, ZDHHC8, ZFP36, ZFP36L1, ZFP36L2, ZFYVE9, ZMAT5, ZNF160, ZNF213, ZNF276, ZNF34, ZNF358, ZNF408, ZNF516, ZNF524, ZNF579, ZNF609, ZNF622, ZNF652, ZNF689, ZNF710, ZNF768, ZNF787, ZNF830, ZNF841, ZNHIT2, ZRSR2, ZSCAN29, ZSWIM1, ZSWIM8

Column: 11357_2025_1672_MOESM3_ESM.xlsx-Figure4A-Gene_name
Genes (228): ABAT, ABCD3, ABCD4, ABL1, ACADM, ACADVL, ACAT1, ACLY, ACO1, ACO2, ACOT2, ACOT8, ACOX1, ACSL3, ACSS1, ACSS2, ACTN1, ACTR3B, ADH5, ADI1, ADSS2, AGAP6, AGPAT2, AGPAT3, AIFM1, AKR1C3, ALDH2, ALDH6A1, ALDH7A1, ALDH9A1, ALDOC, AMD1, AMT, AP1S1, APC, ARAF, ARHGAP17, ARHGAP35, ARHGEF6, ARHGEF7, ARPC1A, ARRB1, ATF4, ATP6V0B, ATP6V0E1, ATP6V1D, ATP6V1H, AXIN1, BAX, BBC3, BCAT2, BCKDHB, BECN1, BMP4, C3, CAPZA2, CAT, CDKN1B, CDKN2D, CHMP3, CHMP7, COL1A1, CPT2, CRAT, CRK, CRKL, CTSK, CXCL12, CXCR4, CYCS, CYP51A1, DCXR, DDIT3, DECR2, DHTKD1, DVL2, ECH1, ECHS1, EHD2, EIF4EBP1, ELOVL1, ENPP2, F2R, FADD, FAH, FAHD1, FAR1, FAS, FCSK, FDFT1, FH, FLNA, FLT1, FYN, G6PD, GADD45A, GBA1, GCAT, GCDH, GCLC, GLUD1, GMPPA, GNA13, GNPTG, GNS, GOT1, GOT2, GPD1L, GRB2, GSN, GYS1, H2AX, HACD2, HADH, HADHB, HIBADH, HLA-A, HLA-B, HLA-C, HLA-DMA, HLA-DPA1, HLA-DPB1, HLA-DRB1, HLA-E, HMGCL, HSD17B7, HSPA1B, IGF2R, IMPA1, INPP5A, INPP5B, INPP5D, ITGA7, ITPK1, ITPKB, JAM3, JUN, LAPTM4B, LIMK1, LPCAT1, LSS, LYPLA1, LYPLA2, MACROH2A2, MCCC1, MCM4, MCM5, MDH1, MDM4, ME3, MMUT, MTMR3, MTR, MYH11, NECTIN2, NSD1, NSDHL, NUDT19, OAT, OGDH, OXCT1, P4HA1, PAK1, PAK4, PARP1, PARP2, PCBP1, PCCA, PCYT1A, PDGFA, PDHA1, PDHB, PEDS1, PEX10, PEX11A, PEX13, PFKM, PGD, PGLS, PGM3, PIP4K2C, PLOD1, PLPP3, PML, PPP1CA, PTPRF, PXMP2, PYCARD, RAB10, RAB11FIP3, RAB8B, RAPGEF1, RDX, SDHC, SDHD, SETD7, SGPL1, SH3KBP1, SLC3A2, SMAD1, SMAP1, SMOX, SORBS1, SORT1, SPHK2, SSH3, SUCLA2, SUCLG1, TALDO1, TCF3, TECR, TGFB1, THBS2, TJP1, TLR4, TNFAIP3, TNFRSF10B, TUBA4A, VCL, VDAC3, VEGFA, VEGFC, WASF2, WHAMM, WWP1, ZFP36L1, ZFP36L2, ZFYVE9
